Source: Rummagene, which extracts columns of genes from supplementary tables. Genes are given as human symbols even where the study used another organism, and not in the table's order.

Genes (9): AHRR, ALPG, F2RL3, HOXA5, LRP5, PPP1R15A, RDX, SASH1, SLC24A3
Column: EHP2395.nxml--SM-DMR_Nearest_Gene_Transcription_Start
Caption: locations and these are listed in Excel Tables S2–S4, but only those listed in **Table 2**  Candidate SM-DMRs identified by RRBS analysis in CRU and MESA groups selected for validation in the CRU-Pyro groupALPPL2AHRRLRP5PPP1R15ASLC24A3SASH1RDXC5orf55-EXOC-ASF2RL3-CPAMD8F2RL3HOXA5Total

Paper: PMC6071796
